Paper: PMC8786875
Gene lists read by software from the paper's tables and supplementary files (Rummagene). Names were converted to human gene symbols, whatever the organism studied; row order is not kept.

Column: 41598_2022_5273_MOESM5_ESM.xlsx-Supplementary_Table_S2-Unnamed_1
Caption: were downregulated in patients with NTG compared with the controls (Fig. 1C; Supplementary Table **S3**)  Supplementary Information 5
Genes (49): AMBP, APOH, B2M, C1R, C5, C7, CD59, CD5L, CFB, CFD, CFI, CHGB, CPB2, CPE, CPQ, CST3, CTSL, ECM1, F10, F12, FAM3C, HSPG2, IGFBP2, IGFBP4, IGFBP6, IGFBP7, ITIH3, LCN1, LCN2, LGALS3BP, LTBP2, LYZ, NTM, PEBP4, PTGDS, RBP4, RNASE1, RNASE4, SCG5, SEMA7A, SERPIND1, SHISA5, SOD1, SOD3, SPON1, SPP1, TIMP2, TPP1, UBA52

Column: 41598_2022_5273_MOESM5_ESM.xlsx-Supplementary_Table_S2-Unnamed_5
Caption: were downregulated in patients with NTG compared with the controls (Fig. 1C; Supplementary Table **S3**)  Supplementary Information 5
Genes (11): DCD, DKK3, DSG1, DSP, ENO1, GAPDH, JUP, KPRP, KRT1, ORM1, PRDX1

Column: 41598_2022_5273_MOESM7_ESM.xlsx-Supplementary_Table_S5-Unnamed_1
Caption: 1.5 in relative abundance and a p value < 0.05 (Fig. 2A; Supplementary Table **S5**)  Supplementary Information 7
Genes (66): AMBP, APOA1, APOA2, APOA4, APOM, ARSA, B2M, C1QB, C1RL, C4B, C7, C8A, C8B, C8G, CCL14, CD163, CDH5, CHRDL1, CLUL1, COL1A2, COL9A3, CPB2, CSF1R, DEFB1, DPP7, F12, FABP5, FCGR3A, FGA, GOLIM4, GPI, GPLD1, GRIA4, HABP2, IGFALS, IGFBP2, ITIH1, ITIH2, ITIH4, KLKB1, KNG1, KRT86, MFAP2, MFAP4, MST1, NEO1, NGFR, NPVF, OLFM2, OLFML3, ORM1, ORM2, PGLYRP2, PON1, PROS1, RTBDN, SAA4, SERPINA1, SERPINA7, SERPIND1, SFRP1, ST6GALNAC5, TIMP3, TNFRSF12A, VTN, WFIKKN2

Column: 41598_2022_5273_MOESM7_ESM.xlsx-Supplementary_Table_S5-Unnamed_5
Caption: 1.5 in relative abundance and a p value < 0.05 (Fig. 2A; Supplementary Table **S5**)  Supplementary Information 7
Genes (40): ADGRL1, ALDH3A1, APLP2, APP, ASAH1, CADM2, CALR, CLSTN2, COCH, CRYGS, DCD, DCN, DSG1, DSP, ENO1, GALNT10, GNS, GPR37, GRN, IMPG2, KERA, KPRP, KRT5, KRT6B, KRT71, KRT80, LINGO1, LYPD3, MEGF8, NRXN2, PLBD2, PLXDC2, PPT1, PTPRZ1, S100B, SERPINA5, SPP1, UBB, VGF, XYLT1

Column: 41598_2022_5273_MOESM4_ESM.xlsx-Supplementary_Table_S1-Unnamed_1
Caption: the 1% false discovery rate (FDR) level using the MaxQuant search engine (Supplementary Table **S2**)  Supplementary Information 4
Genes (555): A1BG, A2M, ABI3BP, ACTB, ACTBL2, ACTG1, ACTN1, ADAM22, ADAMTS1, ADM, AFM, AGA, AGRN, AGT, AHSG, ALDH1A1, ALDH3A1, ALDOA, AMBP, AMY2B, ANG, ANGPTL7, ANP32A, ANP32B, ANXA1, ANXA2, APCS, APLP1, APLP2, APOA1, APOA2, APOA4, APOB, APOC2, APOC3, APOD, APOE, APOF, APOH, APOL1, APOM, APP, ARG1, ARSB, ASAH1, ASPRV1, ATAD2, ATP5F1B, ATRN, AZGP1, B2M, B4GAT1, BASP1, BCHE, BIRC6, BPIFB1, BTD, C1QA, C1QB, C1QC, C1QTNF3, C1R, C1RL, C1S, C2, C3, C4A, C4B, C4BPA, C4BPB, C5, C6, C7, C8A, C8B, C8G, C9, CADM1, CADM2, CADM4, CALML3, CALML5, CALR, CALY, CASP14, CAT, CCDC80, CCL14, CCL16, CCN2, CCN3, CD14, CD163, CD320, CD44, CD59, CD5L, CD99L2, CDH13, CDH2, CDH4, CDH5, CDHR1, CDON, CDSN, CETP, CFB, CFD, CFH, CFHR1, CFHR2, CFI, CFL1, CFP, CHD3, CHGA, CHGB, CHI3L1, CHL1, CHRDL1, CLEC3B, CLSTN1, CLSTN3, CLTC, CLU, CNDP1, CNTN1, CNTN4, COCH, COL18A1, COL1A1, COL1A2, COL23A1, COL2A1, COL4A1, COL4A2, COL6A1, COL6A3, COL9A2, COLEC11, COLEC12, COMP, CP, CPA4, CPAMD8, CPB2, CPE, CPN1, CPN2, CPQ, CREG1, CRTAC1, CRYAA, CRYBA4, CRYBB1, CRYBB2, CRYGC, CRYGD, CRYGS, CSF1, CSF1R, CST1, CST3, CST6, CSTA, CTBS, CTSB, CTSD, CTSL, CTSZ, CUTA, CYTL1, DAG1, DBI, DCD, DDX21, DDX39A, DEFA3, DEFB1, DIP2B, DKK3, DMBT1, DNASE2, DPP7, DSC1, DSC2, DSC3, DSG1, DSG4, DSP, ECM1, ECRG4, EEF2, EFEMP1, EIF6, EMILIN2, EN1, ENO1, ENPP2, EPDR1, EPPK1, F10, F12, F2, F5, F7, F9, FABP4, FABP5, FAM174A, FAM3C, FBLN1, FBN1, FCGBP, FCGR3A, FCN3, FETUB, FGA, FGB, FGFBP2, FGFR1, FGG, FN1, FRZB, FSTL1, FSTL3, FUCA2, GAA, GAPDH, GC, GGCT, GGH, GNS, GOLIM4, GOLM1, GP2, GPLD1, GPR37, GPX3, GRN, GRP, GSN, GSTP1, GUCA2A, H2AC14, H2AC20, H2AZ2, H3C15, HABP2, HBA1, HBB, HEG1, HEXA, HEXB, HGFAC, HMCN2, HNRNPL, HP, HPR, HPX, HRG, HSP90AA1, HSP90AB1, HSPA1B, HSPA5, HSPA6, HSPA8, HSPB1, HSPG2, HTRA1, ICAM2, IDS, IGF2, IGFALS, IGFBP2, IGFBP3, IGFBP4, IGFBP5, IGFBP6, IGFBP7, IGLL1, IGLL5, IL36G, IMPG1, IMPG2, INAFM1, ITIH1, ITIH2, ITIH3, ITIH4, ITIH5, ITM2B, ITM2C, JCHAIN, JUP, KERA, KLK11, KLK7, KLKB1, KNG1, KPLCE, KPRP, KRT1, KRT6B, KRTAP1-4, KRTAP11-1, KRTAP13-1, LAMP1, LBP, LCAT, LCN1, LCN2, LCP1, LDHB, LEAP2, LECT2, LGALS3BP, LGALS7, LMAN2, LMNA, LOXL1, LPA, LRG1, LRP1, LSAMP, LSR, LTBP1, LTBP2, LTBP4, LTF, LUM, LYNX1, LYPD3, LYVE1, LYZ, MASP1, MDH1, MDK, MEGF10, MEGF8, MFAP2, MGP, MIF, MINK1, MMP2, MMP9, MROH2A, MS4A10, MSN, MST1, MUC5B, MUSTN1, MYH7, MYH9, MYOC, NAGA, NAGLU, NAP1L1, NCAM1, NCCRP1, NEGR1, NEO1, NFASC, NPC2, NPVF, NPY, NRCAM, NTM, NUCB1, OAF, OGN, OMG, OPTC, ORM1, ORM2, OXT, PAPPA, PAPPA2, PARK7, PCOLCE, PCP4, PCSK1N, PDGFA, PEBP1, PEBP4, PFKP, PGAM1, PGK1, PGLYRP2, PHPT1, PI16, PI3, PIGR, PIK3IP1, PIP, PKM, PKP1, PLA2G2A, PLBD2, PLG, PLTP, PLXDC2, POF1B, PON1, PPBP, PPIA, PRAP1, PRDX1, PRDX2, PRDX4, PRG4, PRNP, PROC, PROS1, PSAP, PSMA5, PSMB6, PTBP1, PTGDS, PTMA, PTN, PTPRG, PTPRS, PTPRZ1, PVR, PZP, QSOX1, RARRES2, RBP3, RBP4, REG1B, REG3A, RFXANK, RNASE1, RNASE4, RNASET2, ROCK2, RPLP1, RPS2, RS1, RTBDN, S100A14, S100A6, S100A7, S100A8, S100A9, SAA1, SAA2, SBSN, SCG2, SCG3, SCG5, SCGB1A1, SELENBP1, SELENOP, SELL, SEMA7A, SEMG1, SERPINA1, SERPINA10, SERPINA12, SERPINA3, SERPINA4, SERPINA5, SERPINA6, SERPINA7, SERPINB12, SERPINB3, SERPINC1, SERPIND1, SERPINF1, SERPINF2, SERPING1, SERPINI1, SEZ6, SEZ6L, SEZ6L2, SFN, SH3BGRL, SH3BGRL3, SHBG, SHISA5, SHROOM3, SIRPA, SKP1, SLC25A3, SLC25A5, SLC25A6, SLC7A5, SLIT1, SLPI, SLURP1, SLURP2, SMR3B, SOD1, SOD3, SPARC, SPARCL1, SPINK1, SPINK4, SPINK5, SPOCK1, SPOCK2, SPON1, SPP1, SPTBN1, SULF2, SUMO4, TAC3, TEX12, TF, TFF1, TGFBI, TGM1, TGM3, TGM5, TGOLN2, TIMP1, TIMP2, TKT, TMEM200B, TMSB10, TMSB4X, TNFRSF12A, TNXB, TOMM70, TPI1, TPP1, TRIM17, TTN, TTR, TUBA1B, TUBB, TUBB2A, TWSG1, TXN, TYRP1, UBA52, VASN, VCAM1, VCAN, VGF, VSTM2A, VTN, VWF, WFDC1, WFDC12, WFDC2, WIF1, XYLT1, YIPF3, YWHAB, YWHAE, YWHAQ, YWHAZ
